Paper: PMC3847941
Source: Rummagene, which extracts columns of genes from supplementary tables. Genes are given as human symbols even where the study used another organism, and not in the table's order.

Column: fgene-04-00268.nxml--Gene
Caption: Table **3**  Most associated SNPs with BMI-z in CCHMC-BCH pediatric cohortsFTONear MC4RCCKIL15LRP1BTMEM18
Genes (5): IL15, FTO, CCK, LRP1B, TMEM18
